Paper: PMC9886283 (part 92 of 238)
Gene lists read by software from the paper's tables and supplementary files (Rummagene). Names were converted to human gene symbols, whatever the organism studied; row order is not kept.

Column: Table1.XLSX-target_module_dn_symbol-Unnamed_47
Caption: Click here for additional data file
Genes (2324): AASDHPPT AASS ABCA1 ABCB6 ABCF3 ABHD10 ABHD14A ABHD17B ABHD4 ABI2 ABL1 ABR ABRAXAS2 ABT1 ACACA ACACB ACAD10 ACAP1 ACAT1 ACBD3 ACE2 ACLY ACOT9 ACSM3 ACTB ACTL6B ACTN3 ACTN4 ACTR3B ACVRL1 ADA2 ADAM8 ADAM9 ADAMDEC1 ADAMTS9 ADGRE5 ADGRF5 ADGRL3 ADGRL4 ADH1B ADH5 ADI1 ADISSP ADM2 ADORA3 ADPRH ADRA2C AFDN AFF4 AFG3L2 AFTPH AGAP1 AGBL2 AGER AGFG2 AGO2 AGPS AHSA1 AIFM1 AK2 AK5 AKAP10 AKAP6 AKAP7 AKAP9 AKR1A1 AKR1B1 AKR7A2 AKT1 ALAS1 ALDH1A1 ALDH3A2 ALDH3B1 ALDH7A1 ALDH8A1 ALDH9A1 ALDOA ALG5 ALG6 ALKBH4 ALOX5 ALOXE3 AMDHD2 AMOT AMPH AMZ2 ANAPC1 ANAPC5 ANGPTL2 ANKRA2 ANKRD17 ANKRD28 ANKRD46 ANO10 ANP32A ANP32E ANXA1 ANXA10 ANXA4 ANXA7 AP1B1 AP1G2 AP1S2 AP2M1 AP4E1 APBB3 APC APOLD1 APTX ARB2A ARF1 ARFIP2 ARHGAP1 ARHGAP19 ARHGAP25 ARHGEF15 ARHGEF2 ARHGEF28 ARHGEF3 ARID3A ARID3B ARL2 ARL6IP5 ARMCX4 ARMCX6 ARNT2 ARPC1A ARPC3 ARPC5 ARPC5L ARPP19 ARRB1 ASCC3 ASF1B ASIC1 ASMTL ASPM ATAD2 ATF6 ATF7IP2 ATG13 ATG4B ATG5 ATMIN ATP10B ATP11B ATP13A1 ATP1B1 ATP2A2 ATP5F1D ATP5IF1 ATP5MC1 ATP5MJ ATP5PD ATP6V0B ATP6V0E1 ATP6V1A ATP6V1C1 ATP6V1D ATP6V1F ATRN AURKA AVPI1 B4GALNT1 B4GALT3 B4GAT1 BACE2 BAG3 BAIAP2 BAIAP3 BAK1 BAP1 BASP1 BATF3 BBS10 BBS4 BBS9 BCL10 BCL2L13 BCL3 BCL7B BCL7C BCLAF1 BECN1 BEND5 BFSP1 BHLHE41 BIRC5 BLCAP BLMH BLTP2 BMI1 BMPR2 BMS1 BNC2 BNIP3 BNIP3L BOP1 BORA BRAF BRF1 BRF2 BRINP1 BRMS1 BRWD1 BSN BTD BTN2A1 BTN2A2 BTN3A2 BTN3A3 BUB1 BUB1B BUB3 BUD23 BZW1 BZW2 C10orf95 C11orf21 C11orf24 C1D C1QBP C1orf159 C1orf174 C1orf54 C2CD5 C2orf72 C5orf15 C8orf33 CA2 CA4 CA9 CABP1 CACFD1 CACNA1G CACNA1I CACNA2D2 CACNB4 CALU CAMK1G CAMKV CAMP CAMSAP2 CANT1 CAP1 CAPG CAPN2 CAPNS1 CAPRIN1 CARHSP1 CARM1 CASC3 CASP3 CAST CBFA2T2 CBFB CBLN1 CBR3 CBX3 CBX5 CBX7 CC2D1A CCDC102B CCDC121 CCDC177 CCDC25 CCDC28B CCDC57 CCDC69 CCDC86 CCDC90B CCDC92 CCIN CCL19 CCL20 CCL5 CCN4 CCNA2 CCNB1 CCNB2 CCND1 CCND3 CCNF CCNH CCP110 CCR1 CCRL2 CCT3 CCT4 CCT5 CD151 CD164 CD22 CD2AP CD300A CD320 CD36 CD4 CD48 CD72 CD74 CD79B CD81 CD8A CDC123 CDC20 CDC25A CDC25B CDC27 CDC45 CDC5L CDC7 CDCA3 CDCA8 CDCP1 CDH15 CDH2 CDH9 CDIPT CDK1 CDK18 CDK2AP1 CDK2AP2 CDK4 CDK7 CDKL2 CDKN3 CDON CDYL CEACAM1 CEACAM6 CEBPD CELSR1 CENPA CENPB CENPE CENPO CEP112 CEP290 CEP295 CEP43 CEP55 CERK CES2 CFAP46 CFAP69 CFP CH25H CHAC1 CHAF1A CHCHD3 CHEK2 CHERP CHMP1B CHMP4A CHMP6 CHMP7 CHP2 CHPT1 CHST12 CHST7 CHUK CIAO3 CIB1 CIDEC CIRBP CKAP4 CKS1B CKS2 CLASP2 CLCA2 CLCC1 CLDN18 CLDND1 CLEC1A CLEC5A CLIC1 CLIC4 CLIP2 CLN3 CLTB CLTC CLUH CMA1 CMAS CMC2 CMPK1 CNBP CNDP2 CNIH1 CNN2 CNNM4 CNR2 COA1 COASY COG2 COL17A1 COL18A1 COL3A1 COL5A1 COL8A2 COL9A1 COL9A2 COMMD4 COMMD8 COMMD9 COPB1 COPB2 COPG1 COPS3 COPS4 COPS6 COPS7A COQ3 COQ9 CORIN CORO2B CORT COTL1 COX10 COX11 COX17 COX5A COX7A1 COX7C COX8A CPA4 CPE CPLANE1 CPNE3 CR1 CRK CRKL CRTAP CRY1 CRYBG2 CRYZ CSE1L CSF1 CSK CSNK1A1 CSNK1G1 CSPG4 CSRNP2 CSRP1 CTBP2 CTCF CTDNEP1 CTDSP1 CTDSP2 CTIF CTNNA2 CTNNBIP1 CTNND1 CTR9 CTSA CTSE CTSL CTTN CUL4B CUL7 CUL9 CWH43 CXCL12 CXCR4 CXCR6 CYBA CYBB CYC1 CYLD CYP4F11 CYREN CYRIA CYTH1 CYTH2 CYTIP DAG1 DAGLA DBF4 DBF4B DBN1 DBR1 DBT DCHS1 DCK DCLK2 DCLRE1B DCPH1 DCPS DCTD DCTN1 DCTN3 DCUN1D4 DDHD2 DDIT4 DDO DDR1 DDX19A DDX39A DDX47 DEDD DEK DENND1B DENND4B DENND6B DENR DEPP1 DESI1 DESI2 DGCR2 DGCR8 DGKQ DGLUCY DHRS3 DHX15 DHX30 DHX34 DHX35 DIAPH2 DIO3 DIPK1A DIPK2B DIS3 DLD DLG4 DLGAP4 DLK2 DNAH6 DNAI4 DNAJA1 DNAJA3 DNAJB2 DNAJB4 DNAJB5 DNAJC10 DNAJC28 DNAJC9 DNM1 DNM1L DNMT1 DNMT3A DNMT3B DNTTIP2 DOK3 DOK4 DOK5 DOLK DPAGT1 DPEP1 DPT DPYSL2 DPYSL3 DRAM1 DRG2 DTL DTNA DTWD1 DTX3 DTX4 DTYMK DUS1L DUS2 DUS4L DUSP11 DUSP3 DUSP4 DUSP6 DUT DVL3 DYNC1LI1 DYNC2H1 DYNLRB1 DYRK1A DYRK4 DZANK1 E2F4 E2F5 EBLN2 EBNA1BP2 EBP ECHDC3 ECHS1 EDA EDEM1 EDN1 EEF1A1 EEF1A2 EEF1D EFCAB11 EFCAB14 EFCC1 EFNA1 EFR3B EGFL6 EGFR EGLN1 EHBP1 EHHADH EHMT1 EHMT2 EIF1 EIF1B EIF2AK3 EIF2B1 EIF2B2 EIF2B3 EIF3F EIF3I EIF3J EIF4A1 EIF4A3 EIF4B EIF4E EIF4EBP1 EIF4H EIF5 EIPR1 ELAC2 ELAVL1 ELF1 ELF2 ELK1 ELOC ELOVL1 ELOVL6 ELP1 EMC1 EMC7 EMD EMP3 ENAH ENO1 ENOPH1 ENOX2 ENTPD3 ENTPD7 ENTR1 ENTREP1 EP400 EPHA2 EPHA5 EPRS1 EPS8 EPS8L1 ERBB2 ERCC2 ERG28 ERI2 ERP44 ESF1 ESM1 ESR1 ESR2 ESYT1 ETFB ETNK1 ETV3 ETV6 ETV7 EVI2A EVI5 EWSR1 EXOSC10 EXOSC8 EXOSC9 EXT1 EXTL1 EXTL3 EZH2 F2RL1 FA2H FABP5 FABP6 FADD FAH FAM107A FAM110B FAM110D FAM111A FAM120A FAM174C FAM193B FAM222B FAM3A FANCI FAS FAXDC2 FBL FBN2 FBXL7 FBXO21 FBXO34 FBXO5 FBXW11 FCGR2C FCRL2 FEN1 FEZF2 FGFBP1 FGFR2 FGL2 FHIP2B FICD FIS1 FKBP10 FKBP14 FKBP1A FKBP3 FKBP4 FLRT1 FLT4 FMOD FN1 FN3KRP FNDC4 FOLR3 FOSL2 FOXK2 FOXO3 FPR1 FRK FRY FTL FUCA1 FUT1 FUT6 FXN FYN FZD1 FZD9 FZR1 G3BP1 G3BP2 GAB1 GAB2 GABARAPL1 GABPA GABRA5 GALE GALNT1 GALNT12 GALNT2 GAPVD1 GART GAS6 GATA6 GATB GATD3 GBE1 GBX2 GCC1 GCLM GDAP1 GDE1 GDF10 GDF15 GDI2 GEMIN2 GEMIN4 GEMIN6 GFOD2 GFPT1 GFUS GGCT GGNBP2 GINS4 GIPC2 GJA5 GLB1 GLI3 GLOD4 GLUD2 GM2A GMFB GMNN GNA11 GNAI2 GNAS GNAZ GNB2 GNG11 GNG12 GNG5 GNL2 GNL3 GNPAT GNPDA1 GOLT1B GON4L GOT1 GOT2 GP5 GPATCH2L GPI GPN1 GPR137 GPR153 GPR157 GPR176 GPR4 GPS1 GRAMD1B GRAMD1C GRAMD2B GRB7 GREM1 GRHPR GRIK1 GRIK4 GRIN1 GRK5 GRN GRPEL1 GRWD1 GSAP GSDMB GSDME GSPT1 GSTP1 GTF2A2 GTF2E2 GTF3A GTF3C2 GTF3C3 GTF3C4 GTPBP1 GTPBP4 GTPBP8 GTSE1 GYG1 GZMA H1-2 H2AC6 H2BC12 H2BC5 HACD1 HACD2 HACD3 HAND2 HARS1 HARS2 HAT1 HAUS4 HCCS HCLS1 HCN2 HDAC2 HDDC2 HDGF HEATR3 HEG1 HES2 HEXA HGF HGH1 HIBCH HIC2 HIF1A HIF1AN HIF3A HIGD1B HIPK2 HIVEP1 HIVEP2 HJURP HK2 HLA-DQA1 HMG20B HMGB1 HMGCR HMGN1 HMGN2 HMGN4 HMGXB4 HMOX1 HMOX2 HNRNPA1 HNRNPA3 HNRNPC HNRNPU HOMER3 HOXA5 HOXC13 HOXC5 HOXD10 HOXD3 HPF1 HPN HPR HPRT1 HPS4 HPSE HPSE2 HRC HRH1 HRH3 HSBP1 HSD17B10 HSD17B8 HSF2 HSP90AA1 HSP90B1 HSPA4 HSPA8 HSPB1 HSPB3 HSPBP1 HSPD1 HSPE1 HSPG2 HTR2A IARS1 ICAM3 ICAM5 ICMT IDH3G IDI1 IER2 IER5 IFI44 IFITM2 IFNAR1 IFNGR1 IFRD2 IFT140 IFT22 IFT25 IFT27 IGF2R IGFBP4 IGSF6 IK IKZF3 IL10RB IL16 IL1B IMMT IMPA1 IMPA2 IMPACT IMPDH2 ING4 INPP5A IPO13 IPO9 IQSEC3 IRF1 IRF2 IRF3 IRS2 IRX4 IST1 ITGA10 ITGA2 ITGA3 ITGAM ITGB1BP1 ITGB3BP ITGB5 ITGB7 ITM2B ITPKC ITPR2 ITPR3 ITSN2 IZUMO4 JADE1 JADE2 JADE3 JAG1 JAK3 JAM2 JARID2 JMJD1C JMJD6 JOSD1 JPH2 JPT1 JTB JUN KALRN KANK3 KARS1 KAT7 KATNIP KCNAB2 KCNC1 KCNC4 KCND3 KCNH6 KCNJ2 KCNJ9 KCNMB1 KCNN3 KCNS3 KCTD2 KCTD9 KDELR2 KDM5C KDM8 KDR KEAP1 KIAA0040 KIAA0232 KIAA0319L KIF11 KIF1C KIF20A KIF22 KIF2A KIF2C KIF3C KIF4A KIFAP3 KIFBP KIRREL1 KITLG KL KLF11 KLF3 KLF7 KLF8 KLHDC3 KLHL2 KLHL25 KLHL29 KLRB1 KLRD1 KLRF1 KNOP1 KPNA2 KPNB1 KRT10 KRT18 KRT2 KRT31 KRT37 KRT8 LAMA5 LANCL2 LAP3 LAPTM5 LARP1 LASP1 LAX1 LBR LCMT2 LCOR LCP1 LDAF1 LDHB LEPR LFNG LGALS1 LGALS3BP LGALS4 LGALS8 LGI1 LHFPL2 LIAS LIF LIG1 LILRA4 LILRA5 LILRB4 LILRB5 LIN7C LIPA LMCD1 LMNB2 LMO1 LMO3 LMO4 LONP1 LPAR3 LPAR6 LPCAT4 LPGAT1 LRIG2 LRP10 LRPAP1 LRRC17 LRRC32 LRRC42 LRRC49 LRRC61 LRRFIP2 LRRN2 LSM2 LSM3 LSM4 LSM5 LUC7L2 LUC7L3 LUM LUZP2 LYPLA1 LYRM1 LYRM4 LZTS3 MACO1 MAD2L1 MADD MAGED2 MAGI2 MAK16 MALL MAN2B1 MAP2 MAP2K2 MAP3K2 MAP3K7 MAP4K3 MAP4K4 MAP9 MAPK8 MAPK8IP2 MAPKAPK2 MAPRE3 MARCKSL1 MARF1 MARK1 MAT2A MATR3 MAVS MB MBNL1 MBTD1 MC4R MCF2 MCM3 MCM6 MCOLN1 MCUR1 MDH1 MDH2 ME1 MED1 MED14 MED20 MED21 MED22 MED23 MED24 MED25 MED9 MEIS2 MELK MEPCE MEST MET METTL16 METTL17 MFN2 MFSD6 MGAT2 MICA MICAL1 MID2 MIF MKI67 MLANA MLEC MLF2 MLPH MLST8 MMP14 MMP27 MMUT MN1 MNAT1 MOCS1 MORF4L2 MOSPD1 MPG MPHOSPH9 MPRIP MPST MPZL1 MRC2 MRM2 MRPL12 MRPL15 MRPL17 MRPL19 MRPL20 MRPL22 MRPL23 MRPL3 MRPL4 MRPL46 MRPS16 MRPS2 MRPS22 MRPS31 MRPS33 MRPS34 MRPS35 MRPS7 MRTO4 MSL1 MSR1 MT1E MT1M MT2A MT3 MTAP MTERF3 MTF2 MTFR1 MTG1 MTHFD2 MTHFD2L MTMR3 MTMR4 MTMR6 MTNAP1 MTRF1 MTSS2 MTX2 MUC5B MVK MYBBP1A MYBL1 MYC MYCBP2 MYD88 MYDGF MYF5 MYG1 MYL4 MYL6 MYL6B MYLIP MYO10 MYO16 MYO19 MYO1C MYO9A MYOT MYRF N4BP3 NAA50 NAAA NAALADL1 NALF1 NAP1L1 NBEA NBR1 NCAM1 NCAM2 NCAPD2 NCAPD3 NCAPG NCAPG2 NCSTN NDC1 NDRG1 NDST1 NDUFA3 NDUFAB1 NDUFAF3 NDUFB11 NDUFS8 NEB NECAP2 NECTIN1 NEK1 NEK3 NELFB NEMP1 NEO1 NET1 NEU1 NF2 NFE2L2 NFKBIE NHERF1 NHP2 NID1 NIN NIPA2 NIPBL NIPSNAP1 NISCH NIT1 NIT2 NKIRAS2 NLRP1 NMB NME4 NME7 NMI NMNAT2 NMT1 NNT NOC3L NOL11 NOLC1 NOP16 NOP56 NOSIP NOTCH1 NOTCH2 NOTCH4 NPC2 NPEPL1 NPHP4 NPM3 NPR2 NPRL2 NPRL3 NPY NQO1 NR2F2 NR2F6 NR3C1 NR6A1 NRCAM NRDE2 NRGN NRIP1 NRIP2 NRL NRSN2 NRXN3 NSD2 NSMF NT5DC2 NTAN1 NTHL1 NTSR2 NUCB1 NUCKS1 NUDCD3 NUMB NUP133 NUP205 NUP214 NUP37 NUP43 NUP62 NUP85 NUP88 NUP93 NVL NXPH3 OCEL1 ODF2 OGDHL OLAH OR12D3 ORAI3 ORC1 ORC2 ORC3 ORC5 OSBP OSBPL10 OSBPL11 OSGIN2 OVOL2 OXA1L OXTR PAAF1 PAFAH1B1 PAFAH1B3 PAICS PAK4 PAPOLG PAPSS1 PAPSS2 PARL PARN PARP1 PARP11 PARP2 PARP3 PBX1 PCBD1 PCBP1 PCBP4 PCCB PCDH17 PCF11 PCGF3 PCK2 PCLAF PCLO PCM1 PCMT1 PCNA PCNX2 PCSK7 PCTP PCYT1A PDCD2 PDCD6IP PDE10A PDE1B PDE4A PDE4B PDE6D PDE7B PDE9A PDGFA PDGFRL PDHA1 PDHX PDLIM2 PDPN PDS5A PDYN PDZD2 PEBP1 PEG10 PELI2 PELO PELP1 PEPD PES1 PFKFB1 PFKFB3 PFKL PFKM PFKP PFN1 PGAM1 PGD PGLS PGM5 PGRMC1 PHB1 PHC1 PHF1 PHF2 PHF3 PHGDH PHKA2 PHKB PHLPP2 PHTF1 PIAS2 PIBF1 PIEZO2 PIK3CA PIK3CD PIN1 PIP4K2B PIP5K1C PIR PITPNB PITPNC1 PLA2G15 PLA2G4A PLA2G5 PLA2G6 PLCG1 PLCL1 PLD2 PLEKHA5 PLEKHG6 PLEKHM1 PLGRKT PLIN1 PLK1 PLOD1 PLOD3 PLP2 PLPBP PLTP PLXNB3 PMM2 PMPCA PNISR PNKP PNN PNO1 PNP PODXL2 POLA1 POLA2 POLD1 POLD4 POLE2 POLH POLR1C POLR1D POLR2D POLR2G POLR2I POLR2L POLR3G POLR3K POM121 POMGNT1 POMT1 POP4 POP7 POR POU6F1 PPARG PPFIA4 PPIA PPIE PPIF PPM1G PPM1H PPOX PPP1CC PPP1R11 PPP1R13L PPP1R17 PPP1R1A PPP1R37 PPP1R7 PPP1R8 PPP1R9A PPP2R3A PPP2R3B PPP2R3C PPP2R5A PPP2R5D PPP2R5E PPP3R1 PPP5C PPP6R3 PRDM10 PRDM2 PRDX1 PRDX4 PRDX6 PRELP PREP PREPL PRIM1 PRKACA PRKAG1 PRKAG2 PRKCD PRKCG PRKCSH PRKDC PRKG1 PRMT1 PROZ PRPF38B PRPF4 PRPS1 PRPS2 PRPSAP1 PRR14 PRR7 PRRC1 PRRC2A PRRC2B PRSS23 PRUNE1 PRUNE2 PSAT1 PSG2 PSIP1 PSMA3 PSMA7 PSMB3 PSMB4 PSMB5 PSMB8 PSMC6 PSMD10 PSMD11 PSMD12 PSMD4 PSMD8 PSMD9 PSME1 PSME2 PSMG1 PSMG2 PSTPIP1 PTBP2 PTER PTGDS PTGES2 PTGES3 PTPN1 PTPN12 PTPN21 PTPN9 PTPRB PTPRCAP PTPRF PTPRH PTPRK PTPRN PTPRT PTS PUF60 PUM2 PUS1 PWP1 PXDN PXMP2 PYCR1 PYGL PYGO1 PYROXD1 QDPR R3HDM4 RAB11A RAB11FIP1 RAB11FIP2 RAB11FIP5 RAB1B RAB20 RAB23 RAB36 RAB3GAP2 RAB40B RAB4A RAB5C RABEP1 RABL3 RACGAP1 RAD1 RAD17 RAE1 RALY RALYL RAMP3 RAN RANBP1 RANBP6 RAP1GAP RAP2A RAPGEF3 RAPSN RASAL1 RASAL2 RASGRF1 RBBP4 RBCK1 RBL1 RBM10 RBM14 RBM34 RBM41 RBM42 RBM47 RBM4B RBPMS RCBTB1 RCBTB2 RCN1 RCN3 RCOR3 RELA RENBP REPIN1 REPS2 RETREG3 RFC2 RFC4 RFK RFTN1 RFX5 RGCC RGL1 RGS10 RGS19 RGS9 RHBDF1 RHBDF2 RHBDL1 RHOH RIC3 RIDA RIN2 RIOK3 RIT1 RITA1 RLIG1 RMC1 RMDN1 RNASE1 RNASEH2A RNF10 RNF115 RNF13 RNF187 RNF19B RNF216 RNF24 RNF34 RNF6 RNMT RNPEP RNPEPL1 RNPS1 RO60 ROBO3 ROGDI ROM1 RPA1 RPA3 RPA4 RPH3AL RPIA RPL14 RPL15 RPL19 RPL27A RPL30 RPL31 RPL32 RPL35A RPL36 RPL36AL RPL37 RPL38 RPL4 RPL41 RPL5 RPL6 RPL7A RPL8 RPLP0 RPN1 RPP38 RPS12 RPS14 RPS15A RPS19 RPS21 RPS24 RPS25 RPS27L RPS3A RPS4Y1 RPS8 RPS9 RPSA RPUSD2 RRAGA RRAGC RRAGD RRM1 RRM2 RRP15 RRP1B RRP8 RRP9 RSL1D1 RSPH14 RSRC2 RSRP1 RTCB RTN2 RUSC2 RUVBL1 RUVBL2 RXRB RXYLT1 RYBP S100A13 S100A2 S100A6 S100P S1PR5 SACS SAMD14 SAP130 SAR1B SARAF SATB2 SCAF8 SCAND1 SCAP SCARB1 SCARF1 SCCPDH SCG2 SCGB1D2 SCN3B SCNN1D SCPEP1 SCRG1 SCRN1 SDC1 SDC2 SDHB SEC11A SEC24C SEC61A1 SEC61G SECISBP2L SEH1L SELENBP1 SELPLG SEMA3A SEMA5A SEMA6B SERBP1 SERPINA7 SERPINB1 SERPINB6 SERPING1 SERTAD3 SETD3 SETDB1 SF3A1 SF3A3 SF3B3 SF3B4 SFI1 SFRP1 SFXN1 SGK2 SGPL1 SH2D3A SH3BGRL3 SH3TC2 SHB SHCBP1 SHLD2 SHMT1 SHQ1 SIGLEC1 SIGLEC9 SIM1 SIRPA SIRT4 SIRT6 SIVA1 SKIC2 SKIC8 SKP1 SKP2 SLC13A3 SLC15A3 SLC16A2 SLC1A1 SLC1A2 SLC1A6 SLC22A17 SLC25A3 SLC25A38 SLC25A4 SLC25A6 SLC26A4 SLC27A6 SLC2A10 SLC2A11 SLC2A4RG SLC2A6 SLC30A9 SLC31A1 SLC35A1 SLC35A2 SLC35B1 SLC35F6 SLC37A4 SLC38A1 SLC38A12 SLC3A2 SLC43A3 SLC4A3 SLC4A7 SLC52A1 SLC61A1 SLC67A1 SLC67A2 SLC6A8 SLC7A1 SLC7A4 SLC8A1 SLCO1A2 SLCO2A1 SLK SLTM SMAD1 SMAGP SMARCC2 SMARCD2 SMC2 SMC4 SMC6 SMIM7 SMPD3 SMPDL3B SMURF2 SMYD5 SNAPC1 SNAPC2 SNIP1 SNRNP70 SNRPA SNRPA1 SNRPB SNRPD3 SNRPE SNRPF SNW1 SNX16 SNX17 SNX4 SNX5 SNX6 SNX7 SOAT1 SOCS1 SOCS7 SORBS3 SOS1 SOX10 SOX15 SOX2 SOX3 SOX5 SP1 SP140 SP3 SPA17 SPAG7 SPATA20 SPATA6 SPCS1 SPCS3 SPDL1 SPG11 SPI1 SPINT1 SPOCK3 SPOP SPR SPSB1 SPTAN1 SPTBN1 SPTLC2 SQSTM1 SREBF2 SRM SRP72 SRRM1 SRRT SRSF3 SRSF7 SS18L2 SSB SSNA1 SSR1 SSX2IP ST7 STAMBP STAP2 STARD5 STAT6 STC1 STEEP1 STIM1 STK17B STK24 STK25 STK39 STMN1 STN1 STOM STOML2 STRADA STRN STRN3 STUB1 STUM STX10 STXBP5L STXBP6 SULT1E1 SUPT16H SUPT6H SUPV3L1 SUV39H1 SUZ12 SYN1 SYNGR1 SYNGR2 SYNM SYNRG SYPL1 SYT5 SZRD1 SZT2 TACC3 TACO1 TADA3 TAF13 TAF1A TAF9B TATDN2 TAX1BP1 TBC1D2 TBC1D22A TBC1D4 TBC1D8B TBCB TBCD TBP TBX1 TBX21 TBXAS1 TCAF1 TCERG1 TCF7 TCN2 TDP1 TDP2 TEAD4 TECR TEDC2 TEFM TEK TERF1 TES TESK1 TEX10 TEX261 TFAP2A TFB2M TFDP1 TFG TGFB3 TGS1 THAP7 THBS1 THOC6 THOC7 THTPA TIA1 TIE1 TIMELESS TIMM10 TIMM17A TIMM17B TIMM50 TIMM9 TIMP1 TIMP4 TIPARP TJAP1 TK1 TKFC TLCD3A TLE1 TLK1 TLK2 TLL2 TLR6 TLR8 TM4SF5 TM9SF3 TMBIM4 TMCO1 TMED2 TMEM109 TMEM11 TMEM140 TMEM147 TMEM14B TMEM158 TMEM160 TMEM185B TMEM222 TMEM33 TMEM35A TMEM50A TMEM8B TMEM94 TMEM97 TMPO TMX1 TNFAIP2 TNFRSF10B TNFRSF11A TNFRSF12A TNFRSF17 TNFRSF21 TNFSF15 TNIP1 TNPO1 TNS1 TOMM20 TOMM34 TOP1 TOP2A TOP6BL TOR1A TP53 TP53BP2 TP53I11 TP53I3 TP63 TP73 TPBG TPGS2 TPI1 TPM1 TPM4 TPR TPRA1 TPST2 TPX2 TRA2B TRAK2 TRAM1 TRAPPC14 TRAPPC2L TRAPPC3 TRAPPC4 TREM2 TRIM23 TRIM28 TRIM37 TRIM46 TRIM52 TRIO TRIP13 TRIP6 TRMT112 TRMT2B TRO TROAP TRPC6 TRPM4 TRRAP TSC22D2 TSC22D3 TSC22D4 TSKU TSNAX TSNAXIP1 TSPAN3 TSPAN4 TSPAN6 TSPO TSR1 TTC19 TTC3 TTK TTLL1 TTLL7 TUBA1A TUBA4A TUBA4B TUBB TUBB2B TUBB3 TUBB6 TUT7 TWF1 TWF2 TXLNA TXLNG TXNL4A TXNRD1 TYMS TYRO3 UBA3 UBAP1 UBAP2 UBAP2L UBE2A UBE2C UBE2D1 UBE2D3 UBE2D4 UBE2N UBE2S UBE2Z UBE3C UBR7 UBXN1 UFC1 UFL1 UFM1 UNC119B UNC13B UNC5B UNC93B1 UQCR10 UQCRH URI1 URM1 USO1 USP1 USP12 USP22 USP27X USP33 USP39 USP4 USP5 USP6NL USP7 UTP18 UTP20 UTP3 UTP6 UXT VAMP1 VAPB VARS1 VASH1 VAT1 VBP1 VCP VCPIP1 VDAC2 VEGFA VEZF1 VGLL4 VIM VIPAS39 VNN1 VPS16 VPS35 VPS4A VPS4B VRK1 VRK2 VTI1B VWA1 VWA8 WAC WAPL WARS1 WASF1 WASHC4 WASHC5 WBP11 WBP2 WDCP WDR11 WDR12 WDR43 WDR46 WDR77 WDR82 WDTC1 WFS1 WHR1 WIPF2 WNT4 WNT6 WRAP73 WSB2 WWP1 XBP1 XPA XPNPEP2 XPO7 XPOT YARS1 YBX3 YIPF4 YME1L1 YPEL5 YTHDF2 YWHAE ZBED4 ZBED8 ZBTB24 ZBTB39 ZC2HC1C ZC3H12A ZC3H3 ZCCHC8 ZDHHC6 ZEB1 ZFP30 ZFP36L1 ZFP69B ZKSCAN4 ZKSCAN8 ZMAT4 ZMYM3 ZNF112 ZNF133 ZNF135 ZNF14 ZNF143 ZNF146 ZNF154 ZNF165 ZNF197 ZNF207 ZNF215 ZNF219 ZNF225 ZNF235 ZNF250 ZNF254 ZNF273 ZNF33B ZNF35 ZNF423 ZNF460 ZNF467 ZNF506 ZNF586 ZNF593 ZNF609 ZNF614 ZNF629 ZNF675 ZNF7 ZNF74 ZNF771 ZNF783 ZNF821 ZNHIT2 ZNHIT3 ZNRD2 ZPR1 ZSCAN9 ZYX

Column: Table1.XLSX-target_module_dn_symbol-Unnamed_48
Caption: Click here for additional data file
Genes (2306): AAGAB AARS1 ABCA1 ABCB4 ABCD1 ABCD2 ABCF3 ABHD10 ABITRAM ABL1 ACACA ACAD10 ACADL ACADVL ACAT1 ACLY ACOT9 ACSL4 ACTB ACTL6B ACTN1 ACTN4 ACTR10 ACTR3B ACVRL1 ADAM10 ADAM11 ADAM17 ADAM30 ADAMDEC1 ADAMTS2 ADAMTS6 ADAMTSL2 ADAP2 ADCY2 ADCY6 ADCY8 ADD3 ADGRB2 ADGRE5 ADGRL3 ADI1 ADIRF ADISSP ADK ADO ADORA1 ADORA3 ADSL ADTRP AFG3L2 AGAP1 AGAP2 AGBL2 AGER AGPAT5 AGPS AHCTF1 AJAP1 AK1 AK2 AKAP5 AKAP6 AKAP7 AKAP9 AKR7A2 ALDH1L1 ALDH7A1 ALDOA ALG6 ALKBH1 ALPK1 ALS2CL AMIGO2 ANAPC13 ANAPC15 ANAPC5 ANGEL1 ANK1 ANKRD26 ANKRD46 ANKZF1 ANO10 ANO2 ANP32B ANP32E ANXA4 ANXA5 ANXA7 AP2M1 AP3B2 AP5Z1 APBB3 APEH APEX1 APH1A APLP2 APOBEC2 APOL3 APOO APRT AR ARF1 ARFIP2 ARG2 ARHGAP11A ARHGAP33 ARHGAP35 ARHGAP4 ARHGEF16 ARHGEF17 ARHGEF28 ARHGEF7 ARL1 ARL15 ARL6IP1 ARL6IP4 ARL6IP5 ARMCX1 ARMCX2 ARMCX4 ARNT ARNT2 ARPC1A ARPC1B ARPC2 ARPC4 ARPC5L ARPP19 ARVCF ASB13 ASB6 ASB8 ASB9 ASCC3 ASF1B ASMTL ASPM ASRGL1 ASS1 ATF1 ATF4 ATF5 ATF6B ATG5 ATMIN ATP13A3 ATP1B1 ATP1B3 ATP2A3 ATP5F1D ATP5MJ ATP6AP1 ATP6V0E1 ATP6V1D ATXN7L3B AURKA AVL9 AVPR1A AXL AZGP1 B4GALT1 B4GALT7 B4GAT1 BAAT BAG3 BAG5 BAIAP3 BANF1 BATF3 BBIP1 BBLN BBS9 BCAM BCKDHB BCL2L10 BCL2L11 BCL7B BCLAF1 BCOR BDH1 BDH2 BEAN1 BECN1 BEND5 BEST1 BET1L BFSP1 BICDL1 BIN1 BIN3 BIRC5 BLK BLMH BLTP2 BLVRB BMP5 BNC1 BNIP3 BNIP3L BOP1 BPTF BRCA1 BRCA2 BRD3 BRD7 BRD9 BRINP1 BRIP1 BRMS1 BRSK2 BTAF1 BTBD1 BTN2A1 BUB1 BUB1B BUB3 BUD23 BUD31 BYSL C11orf24 C1QA C1QBP C1S C1orf35 C2CD5 C2orf42 C2orf68 C2orf72 CA11 CA12 CA5B CACNA1C CACNA1H CACNB2 CACNG2 CACNG4 CALCOCO1 CALCRL CALU CALY CAMSAP1 CAND1 CANT1 CANX CAP1 CAPN1 CAPN11 CAPNS1 CARMIL1 CARTPT CASC3 CASP10 CASP3 CAST CBFB CBL CBX7 CCDC121 CCDC134 CCDC86 CCDC88A CCDC88C CCDC93 CCK CCL11 CCN4 CCNA2 CCNB2 CCNC CCND1 CCND2 CCND3 CCP110 CCRL2 CCSER2 CCT2 CCT3 CCT6A CCT7 CCT8 CD151 CD164 CD27 CD300C CD320 CD3D CD59 CD99 CDA CDC14B CDC20 CDC25B CDC25C CDC42 CDC42BPA CDC42EP4 CDC45 CDCA3 CDCA8 CDH8 CDIP1 CDK1 CDK19 CDK2AP2 CDK7 CDK8 CDKN1A CDKN2C CDKN3 CDS2 CDT1 CEBPZ CELF1 CEMIP2 CEND1 CENPA CENPB CENPF CENPI CENPN CEP164 CEP170 CEP170B CEP43 CEP57 CEP68 CEP72 CERK CERS4 CFAP44 CFD CHAC1 CHD1 CHD3 CHD5 CHEK2 CHKB CHMP2A CHMP3 CHMP4A CHMP7 CHP1 CHPT1 CHST10 CHST15 CHSY1 CIAPIN1 CIDEA CIRBP CIRSR CITED2 CKAP4 CKB CKS2 CLASP1 CLASP2 CLASRP CLBA1 CLCA2 CLCC1 CLCN2 CLCN4 CLDN4 CLEC10A CLEC1A CLEC4A CLIC4 CLINT1 CLK2 CLMN CLN8 CLSTN1 CLTC CLTCL1 CLUH CLUL1 CMA1 CNBP CNDP2 CNIH1 CNOT3 CNOT6 CNOT7 CNOT9 CNR2 CNTN1 COA3 COASY COG2 COG4 COG5 COL14A1 COL4A4 COL5A1 COL8A2 COLEC11 COLEC12 COLQ COMMD4 COMMD9 COPB2 COPG1 COPS3 COPS5 COPZ1 COQ7 CORO1A COTL1 COX17 COX5A COX6A1 COX7A2 COX7B COX8A CPE CPNE3 CPQ CRABP2 CRADD CREB1 CREB5 CREBBP CREG1 CRELD2 CRHBP CRHR1 CRIM1 CRK CRTAP CRTC1 CRY1 CRYBG2 CRYL1 CRYZ CSDE1 CSE1L CSF2 CSF3 CSGALNACT2 CSK CSNK1A1 CSNK1E CSNK1G3 CSRNP2 CSRP1 CSTF1 CSTPP1 CTBP1 CTCF CTDNEP1 CTIF CTLA4 CTNNAL1 CTNND1 CTPS2 CTRL CTSA CTSL CTSS CUL2 CUL7 CUX1 CUX2 CYBA CYC1 CYFIP1 CYP2D6 CYP4F12 CYP4F3 CYP7B1 CYTH4 DAAM2 DAG1 DALRD3 DAP DARS1 DBI DBN1 DBR1 DCAF16 DCAF17 DCK DCTN3 DCX DCXR DDAH1 DDB2 DDHD2 DDIT3 DDIT4 DDN DDR1 DDRGK1 DDT DDX1 DDX11 DDX39A DDX49 DECR1 DEGS1 DEK DENND1B DENND3 DENND6B DENR DGCR2 DHCR24 DHRS1 DHRS7 DHX15 DHX35 DHX9 DIO1 DIPK2B DIRAS2 DKC1 DKK1 DLD DLGAP5 DLST DLX5 DMAC2 DMPK DNA2 DNAAF1 DNAAF11 DNAI4 DNAJA1 DNAJA3 DNAJB1 DNAJB5 DNAJB6 DNAJC1 DNAJC16 DNAJC17 DNAJC28 DNAJC3 DNAJC7 DNAJC9 DNM1L DNPH1 DNTTIP2 DOCK3 DOK5 DPF3 DPH2 DPM2 DPP4 DPYD DPYSL2 DRAP1 DRC4 DSG3 DST DSTN DTYMK DUSP14 DUSP22 DUSP6 DVL1 DYM DYNC1H1 DYNC1LI2 DYNC2H1 DYNC2LI1 DYNLT3 DYRK1B E2F4 E2F5 E2F6 EBI3 EBNA1BP2 EBP ECH1 ECHS1 ECI2 ECT2 EDC4 EDEM1 EDEM3 EDIL3 EDN1 EDRF1 EEF1A1 EEF1A2 EFCAB14 EFNA4 EGFL6 EGLN3 EHBP1 EHD2 EIF1 EIF2AK3 EIF2B2 EIF2B3 EIF3A EIF3E EIF3F EIF3I EIF3K EIF3M EIF4A1 EIF4EBP1 EIF4G2 EIF5 EIF5A2 EIPR1 ELK4 ELN EMC6 EML2 EML4 EMP1 EN1 ENOPH1 ENOSF1 ENTPD1 ENTPD4 ENTR1 ENTREP1 ENTREP2 EPB41L2 EPHA5 EPHB6 EPRS1 ERBB2 ERBB4 ERCC5 ERCC6L ERCC8 ERGIC2 ERGIC3 ERH ERLIN1 ERO1A ERO1B ERP44 ESPL1 ESYT1 ETAA1 ETFA ETFB ETV6 EVI2A EWSR1 EXOC2 EXOSC7 EXOSC9 EXT1 EXTL1 EZH1 EZH2 F2R FA2H FABP5 FABP6 FADD FAF2 FAM111A FAM149A FAM168A FAM168B FAM193A FAM193B FAM216A FAM53C FAM8A1 FAN1 FANCC FASN FBLN2 FBXL18 FBXO28 FBXO38 FBXO7 FBXW2 FCER1A FCN1 FEM1B FEN1 FEZF2 FFAR3 FGD2 FGF5 FGFR1 FGGY FIBP FICD FIG4 FIS1 FKBP15 FKBP1A FKBP3 FKBP4 FKBP8 FKBP9 FLNA FLT3LG FMNL1 FMO3 FN1 FN3KRP FOLR1 FOSL1 FOXC2 FOXG1 FOXJ3 FOXM1 FOXO3 FOXRED2 FPGT FRG1 FRMPD1 FRS3 FSCN1 FST FSTL1 FUCA1 FUT1 FXR1 FXYD1 FXYD7 FZD10 FZD4 FZD9 G3BP1 G6PD GAB1 GABPA GABPB1 GABRA1 GABRG3 GAD2 GADD45GIP1 GALE GALK1 GALNT11 GAMT GAPDH GAPVD1 GAR1 GATD3 GBP1 GCK GCNT3 GDAP1L1 GDAP2 GDF15 GET1 GFI1 GFUS GGNBP2 GID8 GIMAP6 GINS3 GJA1 GJA4 GJC1 GJC2 GK GLB1 GLOD4 GLRX GLRX2 GMNN GMPS GNAI2 GNAS GNB2 GNB5 GNG5 GNL3 GNPDA1 GNRH1 GOLGA8H GOLM1 GOLT1B GOSR2 GPAA1 GPALPP1 GPATCH2L GPD1 GPKOW GPM6A GPN1 GPR37 GPR4 GPR85 GPRASP1 GPRASP3 GPRIN2 GRAMD1B GRB10 GRB7 GRHPR GRK3 GRN GSDMD GSPT1 GSTA1 GTF2A2 GTF2E2 GTF2H5 GTF2IRD1 GTF3C3 GTPBP1 GTPBP8 GTSE1 H1-0 H2AC25 H2AX H2BC11 H3-3B H6PD HACD3 HADH HADHB HAND2 HAPLN2 HAT1 HAUS4 HBP1 HCCS HCFC1 HCFC2 HDAC1 HDAC2 HDAC6 HDHD3 HDHD5 HEATR3 HECA HECTD3 HELLS HEMK1 HES2 HGSNAT HIF3A HINFP HJURP HK2 HLA-C HLA-DQB2 HMG20B HMGCL HMGCR HMGCS1 HMGN2 HNRNPA1 HNRNPA2B1 HNRNPAB HNRNPD HNRNPF HNRNPL HOXA10 HOXA2 HOXB2 HOXD3 HPCAL1 HPD HPF1 HPGD HPS1 HPS4 HPSE2 HRAS HRC HRH3 HS6ST1 HSBP1 HSD17B10 HSD17B14 HSD17B8 HSDL2 HSF2 HSP90AA1 HSPA13 HSPA4 HSPA5 HSPA8 HSPB1 HSPD1 HSPE1 HTATSF1 HTN3 HYAL4 HYOU1 IARS2 ICAM1 ICAM3 ICE2 ICMT IDH1 IDH3B IDH3G IDI1 IDUA IER3 IFFO1 IFITM1 IFRD2 IFT70A IFT74 IFT81 IGBP1 IGSF9B IL13RA1 IL16 IL17B IL17RA IL17RC IL36R IL4R IL6ST ILK IMPACT IMPDH1 IMPDH2 INA INPP1 INSIG2 INTS5 INVS IP6K1 IPCEF1 IQCK IQSEC3 IRAG2 IRAK1 IRF2BP1 ISCA1 IST1 ITGA4 ITGA6 ITGAE ITGAM ITGB1BP1 ITGB3BP ITGB5 ITPKA ITSN2 IVNS1ABP JADE1 JAM2 JCHAIN JPT1 KALRN KANSL1L KARS1 KAT7 KATNIP KAZN KCNAB3 KCNH2 KCNK10 KCNK7 KCNMB3 KCNMB4 KCNN1 KCNN3 KCNQ2 KCNV1 KCTD17 KCTD3 KCTD5 KDELR2 KDM2A KDM4B KDM4D KDM5A KDM8 KEAP1 KHK KIAA0753 KIF11 KIF14 KIF15 KIF18A KIF20A KIF23 KIF2C KIF4A KIF5B KIFBP KIFC1 KIN KLC2 KLF10 KLF13 KLHDC2 KLHL24 KLHL25 KLHL27 KMO KMT2A KMT5A KMT5B KPNA1 KPNA2 KPNA4 KRT10 KRT18 KRT23 KRT5 KRT7 KRT9 L3MBTL1 LAG3 LAIR1 LAMB1 LANCL1 LAP3 LAPTM4B LBR LDHB LDLRAD4 LGALS1 LIF LIG1 LIMA1 LIMD2 LIMK2 LIMS1 LIMS2 LIN37 LIN7B LIN7C LIPA LITAF LMBR1L LMNB2 LMO1 LMO2 LMO4 LMTK1 LPAR3 LPGAT1 LRBA LRFN3 LRP10 LRP2 LRRC1 LRRC41 LRRFIP2 LRRTM4 LSM3 LSM4 LSM5 LSM8 LST1 LTB LYPLA1 LYRM1 LYRM4 MACROD1 MAD1L1 MAD2L1 MAEA MAK MALT1 MAN2A2 MAN2B1 MAP2K5 MAP2K7 MAP3K2 MAP3K6 MAP3K9 MAP4 MAP4K2 MAP9 MAPK8 MAPKAP1 MAPRE1 MARCKSL1 MARF1 MARK3 MATCAP2 MATR3 MBNL1 MCF2 MCF2L MCM10 MCM2 MCM3 MCM5 MCM7 MCTP1 MCUB MDN1 ME3 MECP2 MED1 MED16 MED18 MED20 MED24 MED9 MEGF8 MELK MEST METTL1 MFAP3 MFSD1 MGAT3 MIA2 MICU2 MID2 MIER2 MIF MKI67 MLLT11 MLST8 MMACHC MMD MMP24 MMP28 MNT MOAP1 MOCS1 MOCS3 MOG MON2 MORF4L1 MOSPD3 MPDU1 MPI MPPED1 MPZL1 MRPL12 MRPL15 MRPL19 MRPL23 MRPL24 MRPL3 MRPL4 MRPL49 MRPL57 MRPL9 MRPS12 MRPS16 MRPS27 MRPS28 MRPS35 MRPS7 MRTO4 MSMO1 MSN MSR1 MSRB2 MST1 MT1F MTAP MTDH MTFR1 MTG1 MTHFD2 MTMR11 MTMR2 MTMR4 MTOR MTSS1 MUC5B MUTYH MXD1 MXD4 MXI1 MYC MYCBP MYCBP2 MYCL MYD88 MYDGF MYH7B MYL5 MYO10 MYO15B MYO16 MYO1C MYO1D MYO6 MYOT MYT1 N4BP2L1 N4BP2L2 N4BP3 NAA40 NAAA NAB1 NAB2 NACA NAE1 NAGLU NAIP NAMPT NANS NAP1L1 NASP NAT10 NAV3 NBEAL2 NBR1 NCAN NCAPG NCAPG2 NCAPH NCAPH2 NCF2 NCOA3 NCOA6 NCSTN NDC80 NDOR1 NDST1 NDUFA1 NDUFA10 NDUFAB1 NDUFAF3 NDUFB1 NDUFB2 NDUFB4 NDUFS1 NDUFS6 NDUFS8 NECAP2 NEK2 NEK3 NEK9 NELFB NELL2 NENF NES NFE2L2 NFE2L3 NFIB NFKBIA NHERF1 NHERF2 NIN NINJ2 NIP7 NIPA2 NIPAL3 NIPSNAP1 NIT2 NKIRAS2 NLGN3 NMD3 NME4 NMNAT2 NNAT NOCT NOL3 NOL8 NOLC1 NOP16 NOP2 NOP56 NOSIP NOTCH1 NOTCH3 NOTCH4 NPL NPLOC4 NPM1 NPTX2 NPY NQO1 NQO2 NR1D2 NR2C2 NR2F6 NRAS NRBF2 NRDE2 NRIP1 NRIP2 NRSN2 NRXN3 NSD2 NSL1 NSMAF NSMF NT5DC2 NT5E NTAQ1 NTHL1 NUCB2 NUCLEOLIN NUDT1 NUDT9 NUFIP1 NUP188 NUP205 NUP214 NUP43 NUP62 NUP85 NUP88 NUP93 NVL OGFOD1 OLFML1 OPA3 OPCML OPLAH OR10H3 ORC5 ORM1 ORMDL2 OSBPL10 OSER1 OSGEP OSGIN1 OXA1L OXLD1 OXSM OXSR1 PA2G4 PACS2 PAF1 PAFAH1B1 PAFAH2 PAICS PAIP2B PAK2 PAK4 PALM PAPSS1 PAPSS2 PARG PARL PARP1 PARP11 PARP2 PASK PATJ PATZ1 PBK PBRM1 PBX2 PC PCBP2 PCBP4 PCDH1 PCDH12 PCDH17 PCDHA9 PCDHB11 PCF11 PCGF1 PCK2 PCM1 PCMT1 PCNA PCNP PCNX4 PCOLCE PCSK2 PCYT1B PDCD10 PDCD5 PDE1C PDHX PDIA3 PDIA4 PDIA6 PDLIM1 PDPN PDPR PDS5A PDSS1 PDSS2 PEF1 PELO PEX10 PEX16 PFAS PFKM PFKP PFN1 PGAM1 PGAP1 PGAP2 PGD PGF PGLS PGM1 PGM3 PGM5 PGRMC1 PHB2 PHC1 PHF1 PHGDH PHKA2 PHLDB1 PHLPP2 PHYH PIAS4 PICK1 PIEZO1 PIGA PIGR PIGT PIGZ PIK3C2B PIK3R4 PILRA PIN1 PIP4K2A PIP4K2B PITRM1 PKD1 PKM PKN1 PKP2 PLA2G12A PLA2G4A PLA2G7 PLA2R1 PLAAT4 PLAG1 PLCB2 PLCB4 PLCG1 PLD2 PLEC PLEKHB2 PLEKHG6 PLEKHM1 PLEKHO2 PLK1 PLP2 PLPP3 PLS1 PLXNB3 PNISR PNKP PNO1 PNP PODXL PODXL2 POGZ POLDIP2 POLH POLL POLR1E POLR2A POLR2F POLR2H POLR2I POLR2K POLR2L POLR3F POLR3G POLR3K POLRMT POMP PON3 POP5 POP7 POT1 POU2AF1 POU2F2 POU6F1 PPA1 PPA2 PPAT PPIA PPIB PPID PPIE PPIF PPIH PPM1F PPP1CA PPP1R3A PPP1R3C PPP1R7 PPP2CA PPP2CB PPP2R1A PPP2R2A PPP2R3A PPP2R3C PPP2R5E PPP6R3 PPRC1 PQBP1 PRAMEF10 PRC1 PRDM2 PRELID3B PRIM2 PRKACA PRKAG1 PRKAR2B PRKCA PRKG1 PRMT1 PRMT2 PRMT5 PROCR PRPF38B PRPF4 PRPF40A PRPF8 PRPS1 PRPSAP2 PRR13 PRR3 PRSS16 PRSS21 PRSS23 PRUNE2 PRX PSEN2 PSIP1 PSMA3 PSMA7 PSMB1 PSMB3 PSMB7 PSMB8 PSMB9 PSMC6 PSMD14 PSMD2 PSMD4 PSMD9 PSME1 PSME2 PSME3 PSMG1 PSMG2 PSRC1 PTBP1 PTBP3 PTCH2 PTDSS1 PTER PTGDR PTGES PTGES2 PTGIS PTGS1 PTK2B PTN PTP4A2 PTPN1 PTPN11 PTPN12 PTPN14 PTPN3 PTPN9 PTPRB PTPRF PTPRK PTPRN PTPRR PTPRZ1 PTRH2 PTTG1 PTTG1IP PUF60 PUM1 PUS7 PWP1 PXMP2 PYCR1 PYROXD1 QDPR QRSL1 QTRT2 RAB11FIP2 RAB20 RAB27B RAB29 RAB38 RAB4A RAB5A RAB5IF RAB8B RABAC1 RABGAP1L RABGGTB RAC1 RAC3 RACGAP1 RAD17 RAD51 RAD54B RADX RAE1 RAI2 RALA RALGPS1 RAMP1 RAMP3 RANBP2 RANBP3 RAPGEF2 RAPGEF5 RARB RASA2 RASAL2 RASGRF1 RASL10A RASL11B RASL12 RB1 RBBP4 RBBP7 RBCK1 RBM22 RBM41 RBM47 RBM5 RBMX RCBTB1 RCBTB2 RCN1 RDH14 RDX RECQL RECQL5 REEP5 REPIN1 RER1 RERGL REX1BD REXO2 RFC2 RFC5 RFNG RFPL2 RFTN1 RFX3 RGCC RGP1 RGS13 RGS14 RGS4 RGS9 RHBDF2 RHBDL1 RHEB RHOA RHOT1 RIC3 RIMS1 RIN3 RIPOR1 RIPOR2 RLN2 RMDN1 RNASE1 RNF11 RNF115 RNF138 RNF19A RNF216 RNF220 RNF24 RNF34 RNF5 RNF8 RNH1 ROCK2 ROGDI ROR2 RP2 RPA1 RPA2 RPAP2 RPGR RPH3AL RPIA RPL10 RPL12 RPL13 RPL22 RPL26 RPL27A RPL30 RPL31 RPL32 RPL35 RPL35A RPL36 RPL36AL RPL37A RPL38 RPL41 RPL5 RPL6 RPL7 RPL7A RPLP2 RPN1 RPP38 RPRD1A RPS12 RPS13 RPS14 RPS15A RPS19 RPS2 RPS23 RPS25 RPS27 RPS27A RPS27L RPS4X RPS4Y1 RPS6 RPS6KA1 RPS6KA5 RPS6KA6 RPS9 RPSA RRAGA RRAGC RRM1 RRP15 RRP1B RRP8 RRP9 RSAD1 RSL1D1 RSL24D1 RSPH14 RSRP1 RTCB RTF1 RTF2 RTN2 RTP4 RTRAF RUSC2 RXRG S100A6 SAC3D1 SACM1L SAE1 SAMHD1 SAP130 SAP18 SARAF SARDH SCAF8 SCAMP2 SCAMP4 SCAND1 SCARB1 SCARF1 SCEL SCGB1D2 SCLY SCN3B SCNM1 SCNN1B SCNN1D SCP2 SCRN3 SDAD1 SDC1 SDF2L1 SDF4 SEC11A SEC13 SEC16A SEC23A SEC23IP SEC61A1 SECISBP2L SEH1L SEL1L3 SELENOT SELENOW SELP SEMA4A SEMA4F SENP3 SENP6 SENP7 SEPHS1 SERBP1 SERF2 SERPINE2 SERTAD2 SETD2 SETMAR SEZ6L SF3A1 SF3B1 SF3B3 SF3B5 SFPQ SFRP5 SFXN1 SGCB SGK1 SGSM3 SGTA SH2D4A SH3BGRL3 SH3BP2 SH3TC2 SHISAL1 SHLD2 SHOC2 SIAH2 SIGLEC7 SIGLEC9 SIL1 SINHCAF SIPA1 SIRT5 SKIC8 SKP1 SKP2 SLAMF7 SLAMF8 SLC10A3 SLC11A1 SLC15A3 SLC19A1 SLC20A1 SLC25A12 SLC25A13 SLC25A15 SLC25A24 SLC25A28 SLC25A32 SLC25A6 SLC27A5 SLC28A3 SLC2A10 SLC2A11 SLC2A5 SLC2A6 SLC30A5 SLC30A9 SLC34A2 SLC35A1 SLC35B1 SLC35F6 SLC38A1 SLC43A3 SLC46A3 SLC6A9 SLC75A1 SLC7A1 SLC7A5 SLC7A8 SLC8A2 SLC9A2 SLC9A5 SLC9A7 SLC9A8 SLCO1C1 SLCO3A1 SLF2 SLFN12 SLIRP SLIT2 SLK SLTM SMARCB1 SMARCC1 SMARCE1 SMC3 SMC4 SMCHD1 SMG9 SMIM7 SMNDC1 SNAPC4 SNED1 SNPH SNRK SNRNP25 SNRPA SNRPA1 SNRPD1 SNRPE SNW1 SNX1 SNX24 SNX6 SON SORBS3 SORCS3 SORD SOSTDC1 SOX13 SOX4 SP1 SPAG9 SPATA20 SPDL1 SPG21 SPG7 SPI1 SPON2 SPRY1 SPTAN1 SPTBN4 SPTLC2 SQSTM1 SRGAP3 SRM SRP54 SRP72 SRPK2 SRSF3 SRSF7 SSBP1 SSH1 SSH3 SSPN SSR1 SSR2 SSRP1 SSX7 ST13 ST3GAL1 ST6GALNAC4 ST8SIA1 STAM STAMBP STAR STEAP3 STK16 STK17A STK25 STMN1 STOML2 STUB1 STUM STX16 STX4 STX7 STXBP1 STXBP2 STXBP5L SUCLG1 SULF1 SULT1B1 SULT2B1 SUPT16H SUPT4H1 SUPT5H SUPV3L1 SUV39H1 SUZ12 SVEP1 SYN1 SYNRG SYP SYPL1 SYT11 SYT13 SYT17 SYT5 TAB2 TAC3 TACC3 TACO1 TAF10 TAF4 TALDO1 TANC2 TAOK3 TAP1 TARDBP TARS1 TASL TATDN2 TBC1D17 TBC1D19 TBC1D2B TBC1D5 TBC1D8 TBCD TBL1X TBX6 TBXAS1 TCEA2 TCEAL2 TCERG1 TCF12 TCF21 TCF25 TCF7L2 TCIM TCOF1 TCP11L1 TCTN3 TDG TDP1 TDRKH TEFM TEK TEKT2 TENT4A TEP1 TERF2IP TES TESK1 TET3 TEX261 TFAP4 TFB2M TFDP1 TFPI TFPT TGDS TGFBI THAP4 THEMIS2 THOC7 THRA TIA1 TICAM1 TIMELESS TIMM17A TIMM17B TIMM8B TIMM9 TIMP4 TK1 TKT TLE1 TLE5 TLK2 TLN2 TLR5 TLR7 TM9SF2 TM9SF3 TMBIM1 TMCC1 TMCO1 TMED10 TMED2 TMEM109 TMEM11 TMEM132A TMEM14A TMEM160 TMEM168 TMEM183A TMEM187 TMEM214 TMEM258 TMEM35A TMEM50A TMEM53 TMEM70 TMEM97 TMPO TMPRSS3 TNC TNFRSF21 TNFRSF25 TNFRSF4 TNFSF8 TNIK TNIP1 TNKS TNNI3 TNNT1 TOM1L1 TOMM20 TOMM34 TOMM70 TOP2A TOP2B TOPORS TOR1A TOX4 TP53 TP53BP2 TP63 TP73 TPCN1 TPI1 TPM2 TPMT TPPP TPRA1 TPX2 TRA2B TRAF3IP3 TRAF6 TRAK2 TRAM2 TRAP1 TRAPPC3 TRAPPC6A TRIAP1 TRIB1 TRIB3 TRIM2 TRIM25 TRIM28 TRIM31 TRIM45 TRIM62 TRIM68 TRIM9 TRIP11 TRIP12 TRIT1 TRMT13 TRMT61A TRO TROAP TRPC4 TRPC6 TSC1 TSC22D2 TSKS TSLIG3A TSPAN14 TSPAN15 TSPAN3 TSPAN31 TSPAN4 TSPAN6 TSPAN8 TSPO TSPYL1 TSR1 TTC13 TTC28 TTK TTLL4 TTLL7 TUBA1A TUBA1B TUBB TUBB3 TUBB4A TUBB4B TUBG2 TUBGCP2 TUBGCP5 TUT7 TWF2 TXLNA TXNL1 TXNRD1 TYK2 TYMS TYROBP UBA1 UBE2A UBE2C UBE2D2 UBE2E1 UBE2M UBE2S UBL5 UCHL5 UCK2 UCN UFM1 UGCG UGDH UNC5B UPF3A UPK1A UQCR10 UQCRQ UROS USF2 USH1C USP14 USP22 USP33 USP36 USP39 USP48 USP7 USP8 UTP20 UXS1 UXT VAMP8 VAPB VAT1 VAV2 VDAC2 VDAC3 VEGFA VEGFB VIL1 VIP VIPAS39 VPS37C VPS45 VTI1B VTN VWA5A WAPL WAS WASF1 WASHC4 WASL WBP2 WBP4 WDCP WDR1 WDR26 WDR44 WDR62 WDR76 WDR82 WDTC1 WEE1 WFDC1 WIPF2 WIPI2 WRN WSB2 WWC3 WWP1 XBP1 XPO1 XPO7 XYLT2 YARS1 YBX3 YEATS4 YLPM1 YME1L1 YOD1 YPEL5 YTHDF2 ZBP1 ZBTB10 ZBTB16 ZBTB17 ZBTB33 ZC2HC1A ZC2HC1C ZC3H13 ZC3H3 ZC4H2 ZCCHC8 ZDHHC24 ZFP36L1 ZFP37 ZFP64 ZFPL1 ZFR2 ZFTRAF1 ZKSCAN1 ZKSCAN3 ZMAT5 ZMYM3 ZMYM4 ZMYM5 ZNF107 ZNF117 ZNF132 ZNF133 ZNF134 ZNF140 ZNF143 ZNF154 ZNF165 ZNF174 ZNF197 ZNF215 ZNF222 ZNF224 ZNF225 ZNF250 ZNF254 ZNF33B ZNF34 ZNF343 ZNF350 ZNF385D ZNF415 ZNF419 ZNF428 ZNF440 ZNF442 ZNF444 ZNF446 ZNF467 ZNF529 ZNF557 ZNF576 ZNF654 ZNF668 ZNF804A ZNHIT3 ZSCAN9 ZWINT
